Paper: PMC3769788
Source: Rummagene, which extracts columns of genes from supplementary tables. Genes are given as human symbols even where the study used another organism, and not in the table's order.

Column: v1.xml-Table_2-Gene
Genes (12): PSTPIP1, PSMB8, IL1RN, NLRP3, MVK, IL36RN, TNFRSF1A, RBCK1, CARD14, LPIN2, PLCG2, MEFV
